Paper: PMC13668705
Source: Rummagene, which extracts columns of genes from supplementary tables. Genes are given as human symbols even where the study used another organism, and not in the table's order.

Column: v1.xml-Table_1-Cell_lines
Genes (18): CYP1A1 CYP1A2 CYP1B1 CYP2A13 CYP2A6 CYP2A7 CYP2B6 CYP2C18 CYP2C19 CYP2C8 CYP2C9 CYP2D6 CYP2E1 CYP3A4 CYP3A5 CYP3A7 CYP4A11 CYP4B1
